Paper: PMC4041570
Gene lists read by software from the paper's tables and supplementary files (Rummagene). Names were converted to human gene symbols, whatever the organism studied; row order is not kept.

Column: pone.0098165.s004.pdf-0-Symbol
Caption: Effect of COX-2 deletion on the transcriptome of the lung in apoE−/− mice. Whole lung from fat-fed apoE−/−/COX-2+/+ and apoE−/−/COX-2−/− mice was examined for differential gene expression by microarray analysis. Genes exhibiting >1.25-fold expression level between genotypes are displayed. Data was analysed by the linear models for microarray analysis method. n = 4.(PDF)  Click here for additional data file
Genes (31): MYH6 SDHC CD79B GABARAPL1 NDRG2 RGL1 TP53INP2 PDLIM5 GSN TMSB10 VAMP3 TXN NR1D1 CORO1A ART3 SPTBN1 CCM2L SS18 SARAF DYNC1H1 CCR6 ADH1C HSD3B2 MCF2L ITM2B BLK TTYH3 TBC1D10C SLC34A2 FXYD3 ACO2

Column: pone.0098165.s003.pdf-0-Symbol
Caption: data to understand how changes in gene expression might influence biological processes (Figure 4, **Figures S3**)  Effect of COX-2 deletion on the transcriptome of the thymus in apoE−/− mice. Whole thymus from fat-fed apoE−/−/COX-2+/+ and apoE−/−/COX-2−/− mice was examined for differential gene expression by microarray analysis. Genes exhibiting >1.25-fold expression level between genotypes are displayed. Data was analysed by the linear models for microarray analysis method. n = 4.(PDF)  Click here for additional data file
Genes (50): FAM168B TRIB2 ITGAE GNB4 CCNL1 KLK3 RPE COX6A2 COX7A2L MZB1 NLRC5 TPM3 GPS2 IRF1 CXCR3 RGL1 SAA2 RAB32 STAT1 FCGR3A FUS HVCN1 EDEM2 PSMB6 LOC728392 SNRNP70 ELAVL1 FCRLA PSMC5 CCL4 DNMT1 CD79B LSM14B SLC11A1 NOCT BZW2 HBB TSPAN32 P2RX1 RBM47 TRIM59 CXCL13 DYNLT2B SLC15A2 RBM12 FAM91A1 TXNDC5 RANBP1 ARRB2 PSMB5

Column: pone.0098165.s005.pdf-0-Symbol
Caption: to understand how changes in gene expression might influence biological processes (Figure 4, Figures S3-**S5**)  Effect of COX-2 deletion on the transcriptome of the liver in apoE−/− mice. Whole liver from fat-fed apoE−/−/COX-2+/+ and apoE−/−/COX-2−/− mice was examined for differential gene expression by microarray analysis. Genes exhibiting >1.25-fold expression level between genotypes are displayed. Data was analysed by the linear models for microarray analysis method. n = 4.(PDF)  Click here for additional data file
Genes (37): LPIN2 CTPS1 SGK2 MSH6 GSTM5 GSTM4 TCEA3 HYI ADAT2 ETNK2 MCM6 TXNL4A FABP5 RGL1 CRAT GDF10 GCKR C21orf91 ITIH4 TBC1D17 NAGK ALDOA SMIM15 RNASE4 HSPH1 DYNLL1 CORO1A NOP58 AQP8 FOXA3 DEPP1 DEDD2 ANGPTL4 IRS2 SH3BGRL3 CHORDC1 CEBPE
